Paper: PMC10605021
Gene lists read by software from the paper's tables and supplementary files (Rummagene). Names were converted to human gene symbols, whatever the organism studied; row order is not kept.

Column: cells-12-02491.nxml--Top_20_Most_Abundant_Proteins_Identified
Caption: Adipophilin (Perilipin-2) and Lactadherin (MFG-E8), were also present in higher abundance in the EVs (**Table 1**)  List of top 20 most abundant proteins identified in CoM, BM, GM and SMSMBTN1A1XDHPAEPCSN1S1LOC101115115ABCG2ALBPLIN2EZRMFGE8HSPA8ACTBACTG1STOMCD36MSNRAB18CSN2FASNFABP3
Genes (20): ALB PAEP SLC34A2 ACTG1 RAB18 HSPA8 ENPP3 CD36 MFGE8 PLIN2 IDH1 RAB1A ACTB XDH BTN1A1 MSN EZR FASN FABP3 ABCG2

Column: cells-12-02491.nxml--Unnamed_1
Genes (19): RAB1A RAB18 ALB EZR PAEP FASN FABP3 BTN1A1 MSN ABCG2 CD36 MFGE8 CSN1S1 SLC34A2 XDH RAB1B PLIN2 CSN3 ENPP3

Column: cells-12-02491.nxml--Unnamed_2
Genes (20): PLIN2 BTN1A1 ABCG2 ACTA1 FASN CSN3 ACTG2 CD36 CSN1S1 MFGE8 PPP1R3A PAEP ACTB EZR STOM MSN ACTC1 ALB XDH ACTG1

Column: cells-12-02491.nxml--Unnamed_3
Genes (19): CSN2 PAEP MSN ABCG2 STOM XDH ACTB PLIN2 ACTG1 CSN1S1 RAB18 CD36 ALB BTN1A1 EZR MFGE8 FASN FABP3 HSPA8
